Paper: PMC8416908 (part 1 of 10)
Source: Rummagene, which extracts columns of genes from supplementary tables. Genes are given as human symbols even where the study used another organism, and not in the table's order.

Column: Table_1.xlsx-DEG_ATRX-Unnamed_2
Caption: study, we select the top 10, 20, 30, 50, 100, and 150 DERs (see **Supplementary Table 1**)  Click here for additional data file
Genes (5): RBM28, GALK1, FABP4, FANCL, TEC

Column: Table_1.xlsx-DEG_ATRX-Unnamed_3
Caption: study, we select the top 10, 20, 30, 50, 100, and 150 DERs (see **Supplementary Table 1**)  Click here for additional data file
Genes (5): FABP4, TEC, FANCL, PPP1R15B, C1orf162

Column: Table_1.xlsx-DEG_ATRX-Unnamed_4
Caption: study, we select the top 10, 20, 30, 50, 100, and 150 DERs (see **Supplementary Table 1**)  Click here for additional data file
Genes (16): NCR3, TAP2, CD70, MGST2, DAGLA, KCNB1, FABP4, C1orf162, FANCL, SH3RF1, IGDCC3, FETUB, KCTD9, LVRN, HECTD3, RBM28

Column: Table_1.xlsx-DEG_ATRX-Unnamed_5
Caption: study, we select the top 10, 20, 30, 50, 100, and 150 DERs (see **Supplementary Table 1**)  Click here for additional data file
Genes (22): GJA9, NCR3, PPP1R15B, GALK1, HGS, DAGLA, KCTD9, CD70, SH3RF1, SLC1A5, C1orf162, HECTD3, CLCN7, IGDCC3, PVR, FETUB, KCNB1, SLFN11, TAP2, MGST2, FANCL, RBM28

Column: Table_1.xlsx-DEG_ATRX-Unnamed_6
Caption: study, we select the top 10, 20, 30, 50, 100, and 150 DERs (see **Supplementary Table 1**)  Click here for additional data file
Genes (27): IGDCC3, LAMTOR1, ZNF195, H4C12, DAGLA, KCNB1, CD70, BTBD6, FETUB, HECTD3, G6PC1, HGS, GJA9, SLC1A5, MATR3, PVR, RBM28, PPP1R15B, NCR3, KCTD9, FANCL, MGST2, TAP2, SLFN11, SH3RF1, C1orf162, MTUS1

Column: Table_1.xlsx-DEG_ATRX-Unnamed_7
Caption: study, we select the top 10, 20, 30, 50, 100, and 150 DERs (see **Supplementary Table 1**)  Click here for additional data file
Genes (27): MGST2, RBM28, HECTD3, CD70, KCTD9, DAGLA, SLFN12, OR52W1, PPP1R15B, NAT8, GJA9, IGDCC3, SH3RF1, SLC1A5, MTUS1, MRGPRD, TAP2, KCNB1, FETUB, BLOC1S6, FANCL, PLXND1, HGS, C1orf162, NAXD, NCR3, SLFN11

Column: Table_1.xlsx-DEG_ATRX-Unnamed_8
Caption: study, we select the top 10, 20, 30, 50, 100, and 150 DERs (see **Supplementary Table 1**)  Click here for additional data file
Genes (37): MTUS1, FETUB, LAMTOR1, SH3RF1, FANCL, IGDCC3, MGST2, DAGLA, TP73, NAXD, SLFN11, RAB25, NIF3L1, BLOC1S6, GJA9, CD70, BTBD6, HGS, NMNAT1, HECTD3, NAT8, PLXND1, LRRC55, C1orf162, HIGD1C, KCTD9, H4C12, SLFN12, RBM28, G6PC1, KCNB1, SLC1A5, NCR3, PVR, PPP1R15B, TAP2, CLCN7

Column: Table_1.xlsx-DEG_ATRX-Unnamed_9
Caption: study, we select the top 10, 20, 30, 50, 100, and 150 DERs (see **Supplementary Table 1**)  Click here for additional data file
Genes (26): IGDCC3, CRYZL1, SH3RF1, FETUB, TAP2, LAMTOR1, TAL2, PPP1R15B, SLFN12, HECTD3, DAGLA, PC, NCR3, NMNAT1, KCTD9, NLRC4, FANCL, MTUS1, GJA9, CD70, COL27A1, RBM28, TTC23L, LVRN, SLFN11, NAXD

Column: Table_1.xlsx-DEG_ATRX-Unnamed_10
Caption: study, we select the top 10, 20, 30, 50, 100, and 150 DERs (see **Supplementary Table 1**)  Click here for additional data file
Genes (31): TAP2, SLFN11, SLC1A5, MTUS1, DAGLA, SH3RF1, COL27A1, TPST1, GJA9, PC, TTC23L, HIGD1C, GALK1, CLCN7, KCTD9, NAXD, FETUB, H4C12, C1orf162, NIF3L1, PPP1R15B, CD70, LAMTOR1, SLFN12, TP73, PVR, HECTD3, RBM28, DYNC1I1, NCR3, IGDCC3

Column: Table_1.xlsx-DEG_ATRX-Unnamed_11
Caption: study, we select the top 10, 20, 30, 50, 100, and 150 DERs (see **Supplementary Table 1**)  Click here for additional data file
Genes (35): TTC23L, DAGLA, FOXF2, GJA9, SH3RF1, IGDCC3, RBM28, KCNB1, SLFN11, PPP1R42, TAP2, SLFN12, NCR3, HGS, CRYZL1, LVRN, COL27A1, NAXD, CD70, KCTD9, NSMCE2, H4C12, NIF3L1, MTUS1, ZNF195, METTL8, NAT8, CLCN7, DYNC1I1, PPP1R15B, TP73, BTBD6, OTUD1, HECTD3, RAB25

Column: Table_1.xlsx-DEG_ATRX-Unnamed_12
Caption: study, we select the top 10, 20, 30, 50, 100, and 150 DERs (see **Supplementary Table 1**)  Click here for additional data file
Genes (32): TAP2, FETUB, H4C12, SLFN11, CRYZL1, GJA9, HGS, ZNF132, CLCN7, C1orf162, SLFN12, NCR3, KCTD9, HECTD3, NAXD, RBM28, IGDCC3, LVRN, NAT8, PC, RAB25, KCNB1, PVR, LRRC55, COL27A1, DAGLA, PPP1R15B, CD70, NLRC4, SH3RF1, ANKRD36C, C18orf21

Column: Table_1.xlsx-DEG_ATRX-Unnamed_13
Caption: study, we select the top 10, 20, 30, 50, 100, and 150 DERs (see **Supplementary Table 1**)  Click here for additional data file
Genes (34): NIF3L1, SLFN12, PTPRA, BTBD6, SLFN11, CD70, NCR3, CRYZL1, RBM28, HGS, ZNF195, SH3RF1, KCTD9, SMAD7, METTL8, NMNAT1, RAB25, COL27A1, C18orf21, TTC23L, TAP2, C1orf162, FETUB, TP73, HECTD3, PPP1R15B, NAXD, LRRC55, IGDCC3, ZMYM1, H4C12, ZNF680, GJA9, DAGLA

Column: Table_1.xlsx-DEG_ATRX-Unnamed_14
Caption: study, we select the top 10, 20, 30, 50, 100, and 150 DERs (see **Supplementary Table 1**)  Click here for additional data file
Genes (41): HECTD3, PPP1R15B, HACD2, ZNF132, HIGD1C, ARHGAP27, SH3RF1, COL27A1, BTBD6, CLCN7, PTGR1, SMAD7, ZMYM1, NCR3, SLFN12, HGS, LRRC55, TAP2, NAXD, TPST1, PPP1R42, CRYZL1, SLFN11, MTUS1, TTC23L, OTUD1, C1orf162, NIF3L1, KCTD9, METTL8, IGDCC3, GJA9, RAB25, BLOC1S6, PC, TAL2, FETUB, RBM28, LAMTOR1, CD70, MATR3

Column: Table_1.xlsx-DEG_ATRX-Unnamed_15
Caption: study, we select the top 10, 20, 30, 50, 100, and 150 DERs (see **Supplementary Table 1**)  Click here for additional data file
Genes (43): COL27A1, NCR3, KCTD9, BTBD6, PPP1R15B, SYNDIG1L, NAT8, C1orf162, LAMTOR1, ZMYM1, RBM28, SMAD7, SH3RF1, MTUS1, PTGR1, FETUB, DAGLA, CCDC14, G6PC1, BLOC1S6, NAXD, TP73, METTL8, TAP2, PVR, CRYZL1, HECTD3, NIF3L1, ZNF195, CD70, LRRC55, CLCN7, WDR73, GJA9, SAT2, TPST1, SLFN12, HIGD1C, ANKRD36C, IGDCC3, DNER, PPP1R42, PC

Column: Table_1.xlsx-DEG_ATRX-Unnamed_16
Caption: study, we select the top 10, 20, 30, 50, 100, and 150 DERs (see **Supplementary Table 1**)  Click here for additional data file
Genes (42): C18orf21, SYNDIG1L, SBK2, NCR3, BLOC1S6, ZNF195, RAB25, GJA9, BTBD6, IGDCC3, PPP1R15B, OR2B11, PTGR1, PVR, LRRC55, PPP1R42, HECTD3, RBM28, SLFN12, CD70, PET100, COL27A1, DNER, C1orf162, TTC23L, TAL2, FETUB, PRICKLE3, LLGL2, KCTD9, NAXD, SH3RF1, PC, HIGD1C, LAMTOR1, TAP2, MTUS1, NAT8, TP73, HGS, OTUD1, CRYZL1

Column: Table_1.xlsx-DEG_ATRX-Unnamed_17
Caption: study, we select the top 10, 20, 30, 50, 100, and 150 DERs (see **Supplementary Table 1**)  Click here for additional data file
Genes (40): ZNF195, METTL8, CLCN7, HECTD3, TP73, NCR3, PTGR1, BTBD6, FETUB, IMPA2, RAB25, TTC23L, PVR, SLFN12, ZNF132, PPP1R15B, LAMTOR1, GJA9, HIGD1C, CD70, IGDCC3, FANCL, SLC1A5, NAXD, DAGLA, LVRN, SBK2, PTPRA, TGFBR3L, AIPL1, MATR3, RBM28, PLXND1, TAP2, NIF3L1, SAT2, SYNDIG1L, PC, COL27A1, PET100

Column: Table_1.xlsx-DEG_ATRX-Unnamed_18
Caption: study, we select the top 10, 20, 30, 50, 100, and 150 DERs (see **Supplementary Table 1**)  Click here for additional data file
Genes (44): TAP2, NLRC4, H4C12, SLFN11, LVRN, CD70, FETUB, CHRDL2, SAT2, SSNA1, HECTD3, DAGLA, HIGD1C, NSMCE2, GJA9, PPP1R15B, NAT8, RBM28, PC, IGDCC3, C18orf21, ZNF132, TP73, PTGR1, C1orf162, NAXD, SLC1A5, PRKAB2, DNER, TGFBR3L, SH3RF1, ZNF195, BLOC1S6, PTH, SLFN12, CLDN9, HACD2, HGS, FANCL, COL27A1, NCR3, CRYZL1, LAMTOR1, AIPL1

Column: Table_1.xlsx-DEG_ATRX-Unnamed_19
Caption: study, we select the top 10, 20, 30, 50, 100, and 150 DERs (see **Supplementary Table 1**)  Click here for additional data file
Genes (45): HIGD1C, HECTD3, TP73, SYNDIG1L, SMAD7, ABCC1, RBM28, G6PC1, UBE2Q1, C18orf21, HGS, DYNLRB1, PPP1R15B, NAXD, SLC1A5, FANCL, BTBD6, SAT2, PVR, NLRC4, YIF1B, CHRDL2, COL27A1, OTUD1, C1orf162, GJA9, SLFN12, SLFN11, PC, BLOC1S6, MATR3, KCNB1, ZNF195, CD70, PHACTR3, NSMCE2, FETUB, RMND1, IGDCC3, ZNF680, RAB25, H4C12, SH3RF1, NCR3, CRYZL1

Column: Table_1.xlsx-DEG_ATRX-Unnamed_20
Caption: study, we select the top 10, 20, 30, 50, 100, and 150 DERs (see **Supplementary Table 1**)  Click here for additional data file
Genes (46): SLFN11, DAGLA, NLRC4, GJA9, BLOC1S6, PVR, TP73, C1orf162, ZNF132, ARMC2, RAB25, LCN1, CTSZ, LAMTOR1, CRYZL1, FETUB, DNER, PTGR1, SMAD7, TPST1, IGDCC3, SLC1A5, SLFN12, TAP2, MTUS1, PPP1R15B, METTL8, PLXND1, NMNAT1, NAXD, SH3RF1, ZMYM1, NCR3, PC, OTUD1, HECTD3, CHRDL2, CD70, SAT2, RBM28, HIGD1C, G6PC1, CLCN7, H4C12, SLC25A16, NSMCE2

Column: Table_1.xlsx-DEG_ATRX-Unnamed_21
Caption: study, we select the top 10, 20, 30, 50, 100, and 150 DERs (see **Supplementary Table 1**)  Click here for additional data file
Genes (45): GJA9, HIGD1C, RFK, ARHGAP27, KCNB1, FETUB, DAGLA, DYM, OTUD1, EFCAB8, MTUS1, TGFBR3L, PPP1R15B, PVR, RBM28, UBE2Q1, BTBD6, NCR3, PET100, IGDCC3, C1orf162, SLFN12, LVRN, LAMTOR1, COL27A1, SH3RF1, CD70, NAXD, CRYZL1, SAT2, BLOC1S6, FANCL, HGS, PC, SLC15A3, DNER, DYNC1I1, RAB25, ZNF132, NAT8, PTGR1, CHRDL2, SLFN11, SLC25A16, SLC25A43

Column: Table_1.xlsx-DEG_ATRX-Unnamed_22
Caption: study, we select the top 10, 20, 30, 50, 100, and 150 DERs (see **Supplementary Table 1**)  Click here for additional data file
Genes (43): CLDN9, TTC23L, HIGD1C, FETUB, PLXND1, C18orf21, SYNDIG1L, A1CF, LVRN, BLOC1S6, CD70, CRYZL1, SLC1A5, IMPA2, DAGLA, KCNB1, RAB25, TP73, ZNF132, SLFN11, PGGT1B, PTGR1, BTBD6, LAMTOR1, NAXD, GLB1L2, RBM28, PC, METTL8, NCR3, FANCL, IGDCC3, LRRC55, SAT2, ZNF195, SLC25A16, COL27A1, GJA9, ZFP69, NSMCE2, OR52W1, LCN1, MTUS1

Column: Table_1.xlsx-DEG_ATRX-Unnamed_23
Caption: study, we select the top 10, 20, 30, 50, 100, and 150 DERs (see **Supplementary Table 1**)  Click here for additional data file
Genes (48): LCN1, SLC1A5, RBM28, NAXD, TPST1, TGFBR3L, BTBD6, DAGLA, SLFN11, CD70, LVRN, BLOC1S6, ZNF195, SH3RF1, GJA9, PET100, MTUS1, NIF3L1, NCR3, HECTD3, MLN, FETUB, ABCC1, LAMTOR1, IGDCC3, TRPT1, CHRDL2, COL27A1, NSMCE2, RAB25, TP73, HIGD1C, ZFP69, SMAD7, C18orf21, ARMC2, PRICKLE3, ANKRD36C, SLFN12, PC, PPP1R15B, TAP2, C1orf162, CRYZL1, G6PC1, DYNC1I1, DNER, CLCN7

Column: Table_1.xlsx-DEG_ATRX-Unnamed_24
Caption: study, we select the top 10, 20, 30, 50, 100, and 150 DERs (see **Supplementary Table 1**)  Click here for additional data file
Genes (44): PET100, SMAD7, C18orf21, KCNB1, G6PC1, METTL8, SH3RF1, MTUS1, HACD2, SYNDIG1L, HGS, TAP2, SLC1A5, RAB25, SLFN12, PSMF1, BLOC1S6, TP73, PVR, CTSZ, OR52W1, PPP1R15B, HECTD3, AIPL1, DNER, HIGD1C, LLGL2, PRKAB2, PC, NAXD, C1orf162, CLDN9, PTPRA, CMTR2, COL27A1, CRYZL1, MATR3, OTUD1, DAGLA, BTBD6, CHRDL2, FOXF2, FETUB, CD70

Column: Table_1.xlsx-DEG_ATRX-Unnamed_25
Caption: study, we select the top 10, 20, 30, 50, 100, and 150 DERs (see **Supplementary Table 1**)  Click here for additional data file
Genes (51): SAT2, CRYZL1, ZNF132, TPST1, DAGLA, PLXND1, PTGR1, FETUB, LVRN, CLDN9, COL27A1, GJA9, IGDCC3, SSNA1, HIGD1C, TAL2, CD70, PPP1R42, BTBD6, C18orf21, ARMC2, DNER, ABCC1, RBM28, NCR3, TP73, LAMTOR1, BLOC1S6, ZNF195, GALK1, ANKRD36C, PC, RMND1, SLFN11, PPP1R15B, SYNDIG1L, SMAD7, HECTD3, RAB25, NAXD, CHRDL2, ZNF680, G6PC1, CYB5R2, LLGL2, PET100, KCNB1, GLB1L2, MTUS1, NLRC4, SBK2

Column: Table_1.xlsx-DEG_ATRX-Unnamed_26
Caption: study, we select the top 10, 20, 30, 50, 100, and 150 DERs (see **Supplementary Table 1**)  Click here for additional data file
Genes (55): PTGR1, NCR3, SH3RF1, SAT2, CYB5R2, HAS2, PGGT1B, BTBD6, PET100, NAXD, LCN1, SMAD7, HECTD3, C18orf21, TP73, SLFN12, LVRN, SLC25A43, RFK, ZNF195, PRICKLE3, NMNAT1, SLFN11, ARMC2, ARHGAP27, PVR, PTH, DNER, SYNDIG1L, RAB25, ABCC1, GJA9, LAMTOR1, PPP1R42, ZMYM1, KCNB1, CTSZ, CD70, TAP2, FETUB, PSMF1, NSMCE2, LLGL2, CHRDL2, CLCN7, CRYZL1, FAM184B, PPP1R15B, IGDCC3, LRRC55, RBM28, HNRNPA3, ZNF132, BLOC1S6, PC

Column: Table_1.xlsx-DEG_ATRX-Unnamed_27
Caption: study, we select the top 10, 20, 30, 50, 100, and 150 DERs (see **Supplementary Table 1**)  Click here for additional data file
Genes (49): BLOC1S6, OR10P1, FANCL, OTUD1, OR2B11, COL27A1, NCR3, C18orf21, KAZN, DAGLA, CD70, PET100, PC, MATR3, TP73, NMNAT1, NAXD, UBE2Q1, CRYZL1, HIGD1C, TGFBR3L, IMPA2, SH3RF1, A1CF, GJA9, HECTD3, PSMF1, METTL8, CHRDL2, SLFN11, PPP1R15B, SBK2, IGDCC3, SYNDIG1L, SMAD7, RAB25, HNRNPA3, NIF3L1, BTBD6, FOXF2, NSMCE2, ZNF195, PTGR1, DNER, KCNB1, SSNA1, MTUS1, DYNC1I1, SLC1A5

Column: Table_1.xlsx-DEG_ATRX-Unnamed_28
Caption: study, we select the top 10, 20, 30, 50, 100, and 150 DERs (see **Supplementary Table 1**)  Click here for additional data file
Genes (49): CHRDL2, RAB25, GALK1, YIF1B, C1orf162, PPP1R15B, WDR73, NAXD, DYNC1I1, NCR3, GJA9, GCG, SLFN11, C18orf21, GALT, TP73, METTL8, SYNDIG1L, OTUD1, CLDN9, MATR3, DNER, NMNAT1, LAMTOR1, SLC25A16, ARMC2, TPST1, NIF3L1, TAP2, ZNF195, HAS2, OR10P1, HIGD1C, HNRNPA3, RBM28, CD70, PC, FOXF2, CRYZL1, BLOC1S6, COL27A1, DAGLA, PPP1R42, PRICKLE3, CCDC14, BTBD6, SLC36A2, A1CF, SMAD7

Column: Table_1.xlsx-DEG_ATRX-Unnamed_29
Caption: study, we select the top 10, 20, 30, 50, 100, and 150 DERs (see **Supplementary Table 1**)  Click here for additional data file
Genes (59): NMNAT1, GCG, G6PC1, ZNF132, RMND1, CLCN7, HECTD3, MLN, METTL8, TPST1, BTBD6, HIGD1C, FBXO40, PC, LRRC55, BLOC1S6, MGST2, LAMTOR1, NAXD, C18orf21, SLFN12, FANCL, C1orf162, ZMYM1, CRYZL1, ZC2HC1A, SLFN11, CD70, SLC15A3, ZNF195, COL27A1, FETUB, CLDN9, SLC25A16, GLB1L2, CHFR, SLC16A14, DAGLA, LVRN, CHRDL2, NIF3L1, PSMF1, RAB25, NSMCE2, HNRNPA3, NCR3, SMAD7, ARMC2, SLC1A5, MATR3, DNER, CYB5R2, TP73, SH3RF1, SAT2, PTGR1, HAPSTR1, IGDCC3, NAT8

Column: Table_1.xlsx-DEG_ATRX-Unnamed_30
Caption: study, we select the top 10, 20, 30, 50, 100, and 150 DERs (see **Supplementary Table 1**)  Click here for additional data file
Genes (53): HAPSTR1, CMTR2, YIF1B, ZMYM1, ZNF680, APOBEC3G, NIF3L1, TGFBR3L, BLOC1S6, OTUD1, PPP1R15B, NAXD, SAT2, SEMA4D, C18orf21, PVR, GCG, LAMTOR1, SMYD5, PTH, TAP2, LVRN, ARMC2, SLC1A5, SLC15A3, MATR3, C6orf89, SLFN11, CHFR, ZNF132, TPST1, RBM28, C1orf162, FOXF2, TP73, PET100, UBE2Q1, METTL8, NLRC4, CLDN9, SYNDIG1L, MGST2, NSMCE2, DNER, HIGD1C, DNAJC27, ZNF195, COL27A1, SH3RF1, KCNB1, SMAD7, IGDCC3, CRYZL1

Column: Table_1.xlsx-DEG_ATRX-Unnamed_31
Caption: study, we select the top 10, 20, 30, 50, 100, and 150 DERs (see **Supplementary Table 1**)  Click here for additional data file
Genes (60): SLC1A5, NSMCE2, DNER, PPP1R15B, TPST1, PHACTR3, SAT2, CD70, HGS, TRPT1, A1CF, SYNDIG1L, GLB1L2, BTBD6, MTUS1, NIF3L1, WDR73, SMAD7, OTUD1, SLC25A16, FOXF2, HACD2, CHRDL2, PTGR1, C18orf21, GJA9, SMYD5, HNRNPA3, OR52W1, KCNB1, RAB6B, ZMYM1, CRYZL1, CHFR, RBM28, SLC16A14, NMNAT1, TP73, HIGD1C, PLXND1, COL27A1, C1orf162, SLFN11, SH3RF1, BLOC1S6, TPD52L3, LVRN, NCR3, YIF1B, PTPRA, GCG, MGST2, PET100, NAXD, FANCL, ZNF132, FETUB, HECTD3, IGDCC3, CTSZ

Column: Table_1.xlsx-DEG_ATRX-Unnamed_32
Caption: study, we select the top 10, 20, 30, 50, 100, and 150 DERs (see **Supplementary Table 1**)  Click here for additional data file
Genes (53): CRYZL1, PET100, IGDCC3, SMAD7, LVRN, RAB25, UBE2Q1, BTBD6, TAP2, HIGD1C, DAGLA, SAT2, OR10P1, CD70, MATR3, FOXF2, FABP12, C18orf21, DNER, KRT20, NIF3L1, STUB1, PHACTR3, DNAJC27, CLDN9, TGFBR3L, METTL8, COL27A1, G6PC1, CHRDL2, SLFN11, CHLSN, PC, SLC15A3, WDR73, NSMCE2, IMPA2, A1CF, ZNF132, ZMYM1, BLOC1S6, DYNLRB1, NAT8, CTSZ, TPST1, ZFP69, KCNB1, DYNC1I1, PTGR1, PPP1R15B, SBK2, NLRC4, NAXD

Column: Table_1.xlsx-DEG_ATRX-Unnamed_33
Caption: study, we select the top 10, 20, 30, 50, 100, and 150 DERs (see **Supplementary Table 1**)  Click here for additional data file
Genes (59): METTL8, MGST2, LIN28B, ZNF195, SMAD7, GALT, NAXD, PPP1R15B, IMPA2, TAP2, RAB25, BLOC1S6, TP73, OR10P1, PLTP, ZNF132, CHFR, TRPT1, ABCC1, KCNB1, SLC1A5, DNER, PC, NLRC4, PVR, HIGD1C, H4C12, CRYZL1, GLB1L2, FOXF2, RBM28, CYB5R2, SLC15A3, DYNC1I1, OTUD1, GABRE, SYNDIG1L, MTUS1, ZFP69, IGDCC3, CHRDL2, BTBD6, C18orf21, GCG, PET100, COL27A1, ARMC2, NMNAT1, PTGR1, C1orf162, NCR3, ANKRD36C, PHACTR3, DAGLA, UBE2Q1, LAMTOR1, OR52W1, FANCL, MATR3

Column: Table_1.xlsx-DEG_ATRX-Unnamed_34
Caption: study, we select the top 10, 20, 30, 50, 100, and 150 DERs (see **Supplementary Table 1**)  Click here for additional data file
Genes (54): OTUD1, HIGD1C, CYB5R2, HECTD3, SLC1A5, RAB6B, PC, NCR3, CLDN9, ZMYM1, CTSZ, CD300LF, METTL8, NIF3L1, FANCL, CRYZL1, PTPRA, HNRNPA3, SLFN11, COL27A1, GCG, ZNF132, APOBEC3G, SMYD5, TRIB2, TPST1, TGFBR3L, PTGR1, MTUS1, BLOC1S6, TRPT1, DYNC1I1, G6PC1, CHRDL2, PVR, CLCN7, NMNAT1, DNER, NLRC4, ABCC1, C18orf21, GLB1L2, KCNB1, NAT8, PPP1R15B, RAB25, BTBD6, TP73, GJA9, PTH, LAMTOR1, HACD2, NSMCE2, MGST2

Column: Table_1.xlsx-DEG_ATRX-Unnamed_35
Caption: study, we select the top 10, 20, 30, 50, 100, and 150 DERs (see **Supplementary Table 1**)  Click here for additional data file
Genes (55): TRPT1, IGDCC3, LAMTOR1, HCN2, NAXD, PTH, CTSZ, HAPSTR1, ZMYM1, GCG, COL24A1, PET100, SLFN11, ZNF195, PPP1R15B, PC, MTUS1, TAL2, BTBD6, ZNF680, SMAD7, PLXND1, CLDN9, DNER, MGST2, LIN28B, SAT2, HAS2, SLC1A5, COL27A1, METTL8, PTPRA, HIGD1C, PVR, RAB25, KCNB1, SYNDIG1L, HECTD3, FETUB, CLCN7, PEX5, PTGR1, C18orf21, TPST1, HACD2, CRYZL1, OR10P1, TP73, TGFBR3L, C1orf162, G6PC1, OTUD1, CHRDL2, NIF3L1, CRYBB3

Column: Table_1.xlsx-DEG_ATRX-Unnamed_36
Caption: study, we select the top 10, 20, 30, 50, 100, and 150 DERs (see **Supplementary Table 1**)  Click here for additional data file
Genes (55): SLFN12, SAT2, NLRC4, NAXD, ZMYM1, KCNB1, UBE2Q1, C1orf162, C18orf21, GJA9, MATR3, CHRDL2, COL27A1, TP73, PC, KISS1, SLC1A5, OR52W1, PTGR1, TPST1, PTH, GCNT1, METTL8, PVR, PTPRA, YIF1B, PHACTR3, LAMTOR1, TGFBR3L, ANKRD36C, ARMC2, SLC25A16, PGGT1B, NIF3L1, PSMF1, SH3RF1, GLB1L2, ZNF132, OTUD1, NCR3, IGDCC3, PET100, LLGL2, SLFN11, ZNF195, NSMCE2, HIGD1C, HNRNPA3, MTUS1, SMAD7, CLDN9, FOXF2, LVRN, ADH5, BLOC1S6

Column: Table_1.xlsx-DEG_ATRX-Unnamed_37
Caption: study, we select the top 10, 20, 30, 50, 100, and 150 DERs (see **Supplementary Table 1**)  Click here for additional data file
Genes (57): KCNB1, SMAD7, LRRC55, PTGR1, PVR, TPST1, COL27A1, G6PC1, WDR73, SMYD5, RFK, MATR3, HECTD3, FETUB, METTL8, PC, C1orf162, FBXO40, SH3RF1, YIF1B, OR52W1, CCDC14, DAGLA, ZNF132, NSMCE2, CRYZL1, CLDN9, H3-4, BTBD6, RAB25, PTPRA, ANKRD36C, ARMC2, ABCC1, HAPSTR1, HIGD1C, SLC25A16, DNER, ZNF195, PGGT1B, NAXD, PTH, TGFBR3L, HNRNPA3, OTUD1, LAMTOR1, MGST2, NMNAT1, CHRDL2, GJA9, IGDCC3, LVRN, FANCL, PET100, TP73, ZFP69, CYB5R2

Column: Table_1.xlsx-DEG_ATRX-Unnamed_38
Caption: study, we select the top 10, 20, 30, 50, 100, and 150 DERs (see **Supplementary Table 1**)  Click here for additional data file
Genes (55): CYB5R2, ADGRL4, PET100, PRICKLE3, HACD2, HAS2, NAXD, DNER, PLXND1, RAB25, BTBD6, ANKRD36C, NIF3L1, SLFN12, PTPRA, ARMC2, HECTD3, IGDCC3, COL27A1, PVR, TP73, LVRN, PPP1R15B, GLIS2, HNRNPA3, C18orf21, PHACTR3, SH3RF1, PC, CD70, METTL8, HIGD1C, SLC25A16, KCNB1, MGST2, FANCL, OTUD1, ZNF132, ARHGAP27, ABCC1, GJA9, GLB1L2, YIF1B, OR52W1, IMPA2, C1orf162, UBE2Q1, CLDN9, CHRDL2, OR10V1, RMND1, TPST1, LAMTOR1, DYNC1I1, SMAD7

Column: Table_1.xlsx-DEG_ATRX-Unnamed_39
Caption: study, we select the top 10, 20, 30, 50, 100, and 150 DERs (see **Supplementary Table 1**)  Click here for additional data file
Genes (59): CRYZL1, OTUD1, OR10P1, NMNAT1, GLB1L2, PTPRA, CCDC14, LRRC55, LAMTOR1, FETUB, BTBD6, SMAD7, YIF1B, SAT2, C1orf162, PPP1R42, SSNA1, ZMYM1, TPST1, WDR73, LVRN, SLFN11, MLN, SBK2, FANCL, PPP1R15B, PET100, PLXND1, RBM28, METTL8, SLC15A3, TAP2, PTH, CHFR, TP73, C18orf21, TGFBR3L, SLC16A14, ZNF132, COL27A1, MGST2, KAZN, SLC25A16, DNAJC27, HIGD1C, PHACTR3, UBE2Q1, BLOC1S6, CYB5R2, H4C12, KCNB1, PVR, MATR3, ARMC2, NAXD, PTGR1, SH3RF1, DNER, PRICKLE3

Column: Table_1.xlsx-DEG_ATRX-Unnamed_40
Caption: study, we select the top 10, 20, 30, 50, 100, and 150 DERs (see **Supplementary Table 1**)  Click here for additional data file
Genes (58): PHACTR3, TPST1, SMYD5, CLCN7, ABCC1, SLFN12, HIGD1C, CHMP4B, PLXND1, SLFN11, NAXD, COL27A1, METTL8, MTUS1, HECTD3, SLC1A5, DAGLA, C18orf21, FANCL, GCG, KRT20, PSMF1, PTH, NSMCE2, YIF1B, CCDC14, GJA9, ZNF132, ANKRD36C, NIF3L1, CLDN9, CD300LF, CRYBB3, HAS2, SLC25A16, DYNC1I1, APOBEC3G, FOXF2, KCNB1, CPSF4, BLOC1S6, MGST2, PET100, SAT2, RMND1, KAZN, CHRDL2, OR10P1, OR52W1, IMPA2, CHFR, RAB25, ARMC2, SMAD7, PRICKLE3, LAMTOR1, HACD2, LVRN

Column: Table_1.xlsx-DEG_ATRX-Unnamed_41
Caption: study, we select the top 10, 20, 30, 50, 100, and 150 DERs (see **Supplementary Table 1**)  Click here for additional data file
Genes (62): FANCL, FOXF2, WDR73, ANKRD36C, SLC25A43, HACD2, SLC25A16, TAL2, BTBD6, LVRN, UBE2Q1, GABRE, MGST2, CD70, NAXD, OR10P1, PSMF1, PPP1R42, G6PC1, NSMCE2, NLRC4, ABCC1, PTPRA, SMYD5, DAGLA, CHRDL2, SYNDIG1L, TPST1, ZMYM1, PGGT1B, OR2B11, SLC1A5, BLOC1S6, ZNF195, A1CF, OTUD1, LAMTOR1, SAT2, KCNB1, PTH, MTUS1, MATR3, COL27A1, MLN, GOLGA8R, PC, SMAD7, APOBEC3G, ADGRL4, SLFN12, TGFBR3L, STUB1, PET100, IGDCC3, TP73, GCG, C18orf21, GLB1L2, PTGR1, NCR3, CYB5R2, ZNF132

Column: Table_1.xlsx-DEG_ATRX-Unnamed_42
Caption: study, we select the top 10, 20, 30, 50, 100, and 150 DERs (see **Supplementary Table 1**)  Click here for additional data file
Genes (56): DNAJC27, PHACTR3, AZU1, BTBD6, CHFR, G6PC1, TPST1, DYNC1I1, SMYD5, YIF1B, PLTP, SLC16A14, HIGD1C, A1CF, PRICKLE3, TAP2, PVR, REM1, METTL8, ARMC2, SLC25A16, ZNF195, HAS2, TP73, ANKRD36C, NIF3L1, SAT2, SBK2, C18orf21, PET100, NLRC4, FOXF2, LAMTOR1, GLB1L2, LVRN, PPP1R15B, COL27A1, SEMA4D, FANCL, DNER, CHRDL2, PTGR1, GALT, PLXND1, MGST2, OTUD1, DAGLA, GCG, RAB6B, NMNAT1, CRYZL1, KCNB1, FOS, ZNF132, TGFBR3L, HAPSTR1

Column: Table_1.xlsx-DEG_ATRX-Unnamed_43
Caption: study, we select the top 10, 20, 30, 50, 100, and 150 DERs (see **Supplementary Table 1**)  Click here for additional data file
Genes (63): PLXND1, PET100, AIPL1, GJA9, HAPSTR1, FANCL, PHACTR3, STUB1, SLC1A5, SMAD7, G6PC1, RAB25, COL27A1, RAB6B, HIGD1C, TAL2, NLRC4, TGFBR3L, SPACA4, TP73, ABCC1, METTL8, HECTD3, PTPRA, SAT2, CRYZL1, HNRNPA3, PPP1R42, LVRN, BLOC1S6, ZNF195, MGST2, IGDCC3, PTGR1, SLFN12, BTBD6, NMNAT1, HAS2, SLC25A21, CLCN7, SLFN11, LLGL2, PGGT1B, ZFP69, CHLSN, LRRC55, YIF1B, MTUS1, NAXD, ANKRD36C, NIF3L1, OR2B11, UBE2Q1, CHFR, KISS1, CLDN9, ARMC2, OTUD1, CHRDL2, RFK, KCNB1, CD70, CTSZ

Column: Table_1.xlsx-DEG_ATRX-Unnamed_44
Caption: study, we select the top 10, 20, 30, 50, 100, and 150 DERs (see **Supplementary Table 1**)  Click here for additional data file
Genes (65): BLOC1S6, DAGLA, SMAD7, FOXF2, GGTLC2, PTPRA, PPP1R42, WDR73, CCDC14, LAMTOR1, CYB5R2, PET100, ZNF195, RFK, TRPT1, A1CF, ALK, COL24A1, PPP1R15B, NMNAT1, SLC16A14, FBXO40, G6PC1, LRRC55, BTBD6, DNER, SLFN11, PLXND1, ARMC2, HAS2, BPNT1, KCNB1, RAB25, NLRC4, HACD2, ABCC1, HS3ST3B1, NSMCE2, PSMF1, NIF3L1, CLDN9, NAXD, FABP12, ADH5, ZNF132, IGDCC3, SMYD5, TPST1, FETUB, GCG, PTGR1, ARHGAP27, COL27A1, MELTF, TGFBR3L, CTSZ, CHRDL2, METTL8, PVR, C18orf21, HAPSTR1, FANCL, SLC25A16, LVRN, SLC36A2

Column: Table_1.xlsx-DEG_ATRX-Unnamed_45
Caption: study, we select the top 10, 20, 30, 50, 100, and 150 DERs (see **Supplementary Table 1**)  Click here for additional data file
Genes (58): SMAD7, PVR, G6PC1, OR10V1, NAXD, CRYZL1, TP73, LVRN, RBM27, PTGR1, GALT, PTPRA, SLC25A16, YIF1B, GLB1L2, CHFR, TPST1, HIGD1C, HAPSTR1, PHACTR3, SLC15A3, PLXND1, NSMCE2, HCN2, ZMYM1, PET100, CYB5R2, ARMC2, DYNC1I1, SLC25A21, NIF3L1, TKTL1, FANCL, RMND1, C1orf162, SMYD5, SAT2, RAB25, CHRDL2, DNER, SYNDIG1L, METTL8, CLDN9, PTH, HECTD3, PGGT1B, OR10P1, KCNB1, C18orf21, FETUB, CLCN7, MGST2, ABCC1, LAMTOR1, BTBD6, BLOC1S6, HNRNPA3, ZNF195

Column: Table_1.xlsx-DEG_ATRX-Unnamed_46
Caption: study, we select the top 10, 20, 30, 50, 100, and 150 DERs (see **Supplementary Table 1**)  Click here for additional data file
Genes (58): MGST2, BTBD6, OTUD1, COL24A1, PSMF1, GCNT1, NAXD, TAL2, NMNAT1, AIPL1, PPP1R15B, NIF3L1, GLB1L2, PTH, PTGR1, ZMYM1, SLFN11, LCN1, GCG, SMAD7, FANCL, SMYD5, PVR, PET100, A1CF, C18orf21, NSMCE2, CLDN9, CLCN7, TPD52L3, LVRN, GJA9, PC, ADH5, SBK2, GLIS2, CRYZL1, HNRNPA3, METTL8, SLC25A16, EFCAB8, HAPSTR1, ARMC2, CTSZ, ZNF195, LLGL2, GALT, ZFP69, GALK1, COL27A1, HIGD1C, SLC1A5, PHACTR3, TPST1, TP73, DNER, ZNF132, MLN

Column: Table_1.xlsx-DEG_ATRX-Unnamed_47
Caption: study, we select the top 10, 20, 30, 50, 100, and 150 DERs (see **Supplementary Table 1**)  Click here for additional data file
Genes (56): ARMC2, COL27A1, PPP1R15B, ABCC1, PTPRA, TAL2, LAMTOR1, PTH, ZNF195, PHACTR3, NIF3L1, SLC1A5, H4C12, TKTL1, TP73, ARHGAP27, GCG, PVR, PTGR1, CCDC14, NSMCE2, ANKRD36C, TPST1, OTUD1, REEP4, KCNB1, PRICKLE3, FABP12, C18orf21, SMAD7, WDR73, RAB25, ADH5, SMYD5, TRIB2, GCNT1, NMNAT1, SAT2, KAZN, GALT, SLC25A43, HIGD1C, MGST2, CTSZ, SLFN11, ACAT1, SLC25A16, FANCL, DNER, ZNF132, ZMYM1, FOXF2, CLDN9, PET100, NAXD, HAPSTR1

Column: Table_1.xlsx-DEG_ATRX-Unnamed_48
Caption: study, we select the top 10, 20, 30, 50, 100, and 150 DERs (see **Supplementary Table 1**)  Click here for additional data file
Genes (60): ZMYM1, SMAD7, SLC16A14, PLXND1, ANKRD36C, PTGR1, ZFP69, C18orf21, OR10P1, CMTR2, SLC1A5, LVRN, G6PC1, CHRDL2, ARMC2, PTPRA, CHFR, GCG, RAB25, YIF1B, IMPA2, BTBD6, KCNB1, BLOC1S6, CHLSN, FOXF2, TP73, HAS2, APOBEC3G, GLB1L2, NSMCE2, PVR, TAP2, CYB5R2, MTUS1, MATR3, ZNF195, DYM, ABCC1, SBK2, IGDCC3, SMYD5, TGFBR3L, TPD52L3, HIGD1C, METTL8, PC, MGST2, OTUD1, SLFN11, NIF3L1, CTSZ, RFK, PET100, GJA9, INTS4, LAMTOR1, CCDC14, HCN2, PHACTR3

Column: Table_1.xlsx-DEG_ATRX-Unnamed_49
Caption: study, we select the top 10, 20, 30, 50, 100, and 150 DERs (see **Supplementary Table 1**)  Click here for additional data file
Genes (61): ADGRL3, SBK2, RAB25, KCNB1, CRYBB3, PGGT1B, PPP1R15B, MT1A, PLEKHS1, GABRE, ZNF195, LAMTOR1, PTPRA, DNAJC27, AZU1, SMAD7, PLXND1, COL24A1, ADGRL4, MTUS1, PTGR1, RAB6B, PSMF1, OTUD1, SLFN11, MATR3, HCN2, C1orf162, ARMC2, ZMYM1, MGST2, ADH5, OR52W1, CHRDL2, UBE2Q1, COL27A1, SLC16A14, DNER, PTH, PET100, CRYZL1, HNRNPA3, FANCL, NSMCE2, HAPSTR1, FOXF2, NIF3L1, RESP18, NMNAT1, TGFBR3L, LMO4, SLC1A5, PHACTR3, OR2B11, GCG, DYNC1I1, DAGLA, H3-4, TPST1, PVR, BTBD6

Column: Table_1.xlsx-DEG_ATRX-Unnamed_50
Caption: study, we select the top 10, 20, 30, 50, 100, and 150 DERs (see **Supplementary Table 1**)  Click here for additional data file
Genes (61): NSMCE2, IGDCC3, UBE2Q1, HNRNPA3, SAT2, TGFBR3L, SLFN11, HACD2, HCN2, SLC15A3, CTSZ, FANCL, RAB6B, HAPSTR1, GRPEL1, GALK1, LIPI, CLDN9, YIF1B, TP73, PHACTR3, METTL8, SLC1A5, LAMTOR1, GLB1L2, TAL2, ADGRL4, CLCN7, ZNF680, C18orf21, ZFP69, MGST2, PC, PPP1R15B, GCG, OR10P1, PTGR1, ARMC2, PVR, IMPA2, CYB5R2, BLOC1S6, CCDC14, OR52W1, MTUS1, LVRN, PLXND1, ZNF195, NMNAT1, TPST1, H4C12, RMND1, KAZN, C1orf162, OTUD1, SMAD7, COL24A1, A1CF, WDR73, RAB25, SBK2

Column: Table_1.xlsx-DEG_ATRX-Unnamed_51
Caption: study, we select the top 10, 20, 30, 50, 100, and 150 DERs (see **Supplementary Table 1**)  Click here for additional data file
Genes (63): CYB5R2, SMAD7, FOXF2, PLTP, GALK1, GOLGA8R, SLC25A43, C1orf162, ZFP69, PVR, HCN2, DYNLRB1, CCDC14, HAS2, ARHGAP27, RAB25, A1CF, LAMTOR1, CD36, CMTR2, LVRN, MLN, TPD52L3, IMPA2, BLOC1S6, HAPSTR1, SAT2, YIF1B, BTBD6, ARMC2, PET100, MATR3, C18orf21, MGST2, DNER, CLDN9, TKTL1, CHRDL2, INTS4, SLC1A5, TPST1, SLC25A16, NSMCE2, FETUB, SLC25A21, IGDCC3, GALT, COL27A1, LRRC55, FANCL, HNRNPA3, ZNF132, PTH, HIGD1C, METTL8, NIF3L1, SMYD5, CABLES2, ADGRL4, ABCC1, PTPRA, PPP1R15B, PRICKLE3

Column: Table_1.xlsx-DEG_ATRX-Unnamed_52
Caption: study, we select the top 10, 20, 30, 50, 100, and 150 DERs (see **Supplementary Table 1**)  Click here for additional data file
Genes (65): HIGD1C, MLN, GJA9, SLFN11, MGST2, CLCN7, ZFP69, AZU1, NIF3L1, FANCL, C18orf21, TP73, SYNDIG1L, PRICKLE3, GLB1L2, CHRDL2, CHFR, RAB6B, KCNB1, CPSF4, DNER, SLC36A2, COL27A1, PC, OTUD1, PTGR1, PHACTR3, SLC25A16, LCLAT1, RMND1, G6PC1, HNRNPA3, PTH, ZMYM1, YIF1B, ARMC2, PGGT1B, TAP2, LAMTOR1, TPST1, CLDN9, GCNT1, PPP1R42, NLRC4, PPP1R15B, DYNC1I1, MT1A, NSMCE2, PRKAB2, LVRN, CD70, LLGL2, BTBD6, TRIB2, METTL8, PET100, SLC1A5, FOXF2, APOBEC3G, TGFBR3L, MTUS1, COX8C, SMAD7, ABCC1, HCN2
